Paper: PMC7603498
Source: Rummagene, which extracts columns of genes from supplementary tables. Genes are given as human symbols even where the study used another organism, and not in the table's order.

Column: 41467_2020_19345_MOESM9_ESM.xlsx-Figure_2_S3-S6-Unnamed_2
Genes (6): C2, C3, C4A, C5, C6, C7
